Source: Rummagene, which extracts columns of genes from supplementary tables. Genes are given as human symbols even where the study used another organism, and not in the table's order.

Genes (96): MRPS22, MBD4, LSM12, SEC61A1, COPG1, HAT1, GORASP2, CALR, RAB7A, SRSF9, COMMD2, PDIA6, YY1, SSR3, CNBP, MAGT1, HSPA5, SSR1, RNF7, PDIA3, TFG, NAA50, CIP2A, MOGS, TMED10, ICMT, DBR1, LRRC42, ECT2, ACTL6A, HYOU1, TIMCC, TMEM214, RYK, SLC49A4, RFT1, ALG3, HMCES, HACD2, GTF2E1, KPNA1, ACAD9, TPRA1, MCM2, MIX23, MRPL3, EMC1, SLC30A6, NCK1, RFC4, TIMMDC1, TMEM41A, DNAJB11, PNO1, EIF4G1, SERP1, ISY1-RAB43, GSK3B, GPN1, SLC33A1, TRMT10C, SEC22A, KPNA4, HDGF, GTPBP8, GANAB, DDOST, F11R, TMEM39A, PDCD10, DTX3L, SURF4, PSMD2, ISY1, STT3A, MED8, RAB1A, TMED2, QTRT2, COPB2, KDELR2, RMP64, SNX4, ERP44, C1orf174, PDIA4, ASTE1, NOL10, RUVBL1, SRPRB, RPN2, UMPS, KCMF1, GMPS, ELAVL1, RSRC1
Column: mmc2.xlsx-Sheet1-id

Paper: PMC11154626
